Paper: PMC11677901
Source: Rummagene, which extracts columns of genes from supplementary tables. Genes are given as human symbols even where the study used another organism, and not in the table's order.

Column: jcdd-11-00402.nxml-Table_3-Unnamed_0
Genes (12): ADAMTS13, ANGPTL3, ANGPTL4, ANGPTL6, CXCL1, ESM1, HAVCR1, ICAM1, KITLG, PCSK9, PTX3, SELP
